Gene lists read by software from the paper's tables and supplementary files (Rummagene). Names were converted to human gene symbols, whatever the organism studied; row order is not kept.

Genes (5): ACTB, SCAMP4, SIRT1, TCEAL1, UPF1
Column: 42003_2025_7502_MOESM1_ESM.pdf-1-Unnamed_2

Genes (5): ACTB, DPP4, SLBP, STAU1, TCEAL1
Column: 42003_2025_7502_MOESM1_ESM.pdf-4-Unnamed_0; 42003_2025_7502_MOESM1_ESM.pdf-4-Unnamed_1; 42003_2025_7502_MOESM1_ESM.pdf-4-Unnamed_2

Genes (5): ACTB, DPP4, SMG6, TCEAL1, UPF2
Column: 42003_2025_7502_MOESM1_ESM.pdf-5-SMG1

Genes (16): ATF3, CCDC3, COLEC10, CRELD1, DSG2, HCN4, HOXA11, HSD17B2, MCTP2, OSGIN1, PNMA2, PRKACB, PTGS1, SELENOW, TANGO2, WNT16
Column: 42003_2025_7502_MOESM1_ESM.pdf-6-Gene

Genes (5): ACTB, DPP4, SCAMP4, SIRT1, TCEAL1
Column: 42003_2025_7502_MOESM1_ESM.pdf-8-WI-38_cells

Genes (26): ACTB, AMIGO2, ARF1, ATF3, CCDC3, COLEC10, CRELD1, DPP4, DSG2, GAPDH, H1-2, H2AC18, HCN4, HOXA11, HSD17B2, MCTP2, OSGIN1, PNMA2, PRKACB, PTGS1, SELENOW, SERPINE1, TANGO2, TCEAL1, UPF1, WNT16
Column: 42003_2025_7502_MOESM2_ESM.xlsx-Sheet1-Unnamed_1

Paper: PMC11742877
